Source: Rummagene, which extracts columns of genes from supplementary tables. Genes are given as human symbols even where the study used another organism, and not in the table's order.

Genes (9): ANXA3, CD24, CFD, FOLH1, GOLM1, HPN, ITSN1, PSCA, SLC45A3
Column: ijms-21-08330.nxml--mRNA_Panel_Variable

Paper: PMC7664192
